Paper: PMC8719874
Source: Rummagene, which extracts columns of genes from supplementary tables. Genes are given as human symbols even where the study used another organism, and not in the table's order.

Column: pnas.2115140118.sd03.xlsx-Dataset_S3-Unnamed_2
Genes (123): MMP17, TNNI3, SLITRK1, REEP4, CEP152, FAM193A, CLCN3, L3MBTL2, CELSR3, SAXO5, GYG2, COLEC10, MMRN2, RP1L1, NEK10, SUPT16H, VPS35L, GOLM2, COL18A1, RYR2, MC1R, ANKRD30A, ACSS3, COLGALT1, PIKFYVE, KIAA0232, GNAO1, IRAG1, USP42, SUPT3H, KLK1, TP53BP2, MSTN, DHRS7B, SPEG, MYO9B, CYLD, OR6T1, KLHL24, NME8, NCOR1, DLEC1, UGT3A1, LRGUK, CEACAM5, HIPK4, KDM1B, PTPN14, GALNT7, APBB1IP, CSRNP3, HIVEP2, CYP1A1, MUC5B, SEPTIN5, C2CD4D, NOTCH3, ELAVL3, PHF20L1, GABRR1, HELB, VAMP8, CACNB2, EDC4, FN1, NDST1, PTPN23, ZNF469, NALF2, PIWIL4, IPO8, VPS9D1, CALM1, GDF10, MDGA1, PLD3, RBM20, SLC9A2, FADS3, SERTM1, TG, ODAD2, CAST, SLC25A1, CRYBB2, LMTK3, SORBS1, EPHA8, SLAMF8, KIF21A, ANO9, ANKRD65, RASGEF1A, ZNF684, SMCHD1, CBLB, ARHGAP39, A4GALT, SREBF1, RGL2, LRRIQ1, TOP6BL, JAK3, RNF20, COL5A3, OR52L1, CACNA1C, TRPC7, BEND2, DCHS2, TAF7L, LIN7B, MYO1H, SCAP, LYST, MMD, RAD1, JADE3, CNGA3, RASAL3, MTMR9, B3GNT7, KMT2E

Column: pnas.2115140118.sd07.xlsx-Dataset_S7-Dataset_S7_Overlap_between_disease_gene_sets_and_SUDC_mutation_gene_set
Genes (29): ODAD2, CRYAB, NEBL, GNAO1, CACNA1C, SPEG, MYO9B, RYR2, DEPDC5, COLEC10, TNNI3, SUPT16H, TTN, KCNQ3, JAK3, HIVEP2, FN1, COL18A1, CALM1, TNNT2, KMT2E, LYST, CRYBB2, CEP152, SLC25A1, PTPN14, SCN1A, SCN8A, FXN

Column: pnas.2115140118.sd05.xlsx-Dataset_S5-Dataset_S5_Membership_of_genes_within_the_cardiac_geneset_n_95_and_the_epilepsy_geneset_n_43
Genes (136): TRDN, PTPN11, TBX1, FXN, CTF1, STX1B, NEBL, CSRP3, SYNGAP1, AKAP9, KCNB1, JPH2, ABCC9, DEPDC5, TGFB3, LMNA, SNTA1, DES, LAMP2, TMEM43, MYOZ2, KCNC1, SCN9A, CALM2, ANKRD1, TNNT2, EYA4, CACNA1C, PCDH19, SCN4B, SCN1A, GATAD1, HCN1, KCNJ5, CRYAB, SCN3B, ACTN2, KCNMA1, CHRNA4, TNNI3, TCAP, KCNE3, LDB3, MYL2, KCNH2, PDLIM3, KCNQ3, CHRNA2, GABRB3, CHD2, MYH6, TXNRD2, FKTN, SLC6A1, DMD, ACTC1, DSG2, PRRT2, CASQ2, CDKL5, PRICKLE2, FHL2, GNAO1, ALG13, GLA, PLN, MYBPC3, CALR3, MYL3, KCNJ8, JAG1, SLC2A1, MYH7, ANK2, MYPN, GATA4, MYOM1, KCND3, GABRA1, GRIN2B, LGI1, RANGRF, BAG3, RYR2, DSP, TBX5, HNRNPU, SCN2A, DSC2, KCNA2, KCNQ1, GRIN1, CHRNB2, CACNA2D1, SIK1, RAF1, KCNE2, MEF2C, KCNT1, TTR, SCN5A, PKP2, PSEN1, JUP, SPTAN1, GRIN2A, CAV3, TPM1, SCN8A, CACNB2, GABRG2, HCN4, TNNC1, SCN1B, GPD1L, KCNE1, KCNQ2, PSEN2, TTN, VCL, PRKAG2, EMD, SGCD, NKX2-5, LAMA4, STXBP1, KCNJ2, NEXN, SLC35A2, CALM1, MYLK2, TMPO, RBM20, EEF1A2, ILK, DNM1

Column: pnas.2115140118.sd04.xlsx-Dataset_S4-Unnamed_2
Genes (5): MUC20, NTNG1, HNRNPCL1, LGALS3, SCN1A

Column: pnas.2115140118.sd08.xlsx-Dataset_S8-Unnamed_2
Genes (9): FXN, NEBL, KCNQ3, TNNT2, SCN8A, SCN1A, CRYAB, DEPDC5, TTN
